Paper: PMC8452045
Source: Rummagene, which extracts columns of genes from supplementary tables. Genes are given as human symbols even where the study used another organism, and not in the table's order.

Column: Table_1.DOCX-1-Gene
Caption: to easy pure genomic DNA kit (Transgen Biotech). The primers used are shown in **Supplementary Tables 2**  Click here for additional data file
Genes (9): FGF2, VEGFC, DLL4, VEGFA, HIF1A, PDGFB, CXCL8, PGF, GAPDH
